Paper: PMC9177679
Source: Rummagene, which extracts columns of genes from supplementary tables. Genes are given as human symbols even where the study used another organism, and not in the table's order.

Column: NIHMS1792675-supplement-Supplementary_Table_2.xlsx-Sheet_1-Unnamed_9
Caption: the strongest predictor of resistance to mitochondrial apoptosis identified (Figure 1a, Supplementary Table 1, **Supplementary Table 2**)
Genes (301): ABCB11, AKT1, AKT2, AKT3, ALK, APC, AR, ARHGAP35, ARHGEF12, ARID1A, ARID1B, ASXL1, ATM, ATR, ATRX, AURKA, AURKB, AXIN2, AXL, BABAM1, BABAM2, BARD1, BCL11B, BCL2, BCL2L12, BCL6, BCOR, BCORL1, BLM, BMPR1A, BRAF, BRCA1, BRCA2, BRD3, BRIP1, CANX, CARD11, CASP8, CBFA2T3, CBL, CBLB, CCND3, CCNE1, CD274, CDC73, CDH1, CDH4, CDKN1B, CDKN1C, CDKN2A, CHEK1, CHEK2, CIC, CIITA, COL7A1, CRLF2, CRTC2, CTCF, CTNNA1, CUX1, CYLD, DDB2, DDR2, DICER1, DIS3, DIS3L2, DMD, DNMT3A, DOCK8, EED, EGFR, EGLN1, EME1, EP300, ERBB2, ERBB3, ERBB4, ERCC2, ERCC3, ERCC4, ERCC5, ERCC6, ESR1, ETV1, ETV5, ETV6, EWSR1, EXT1, EZH2, FAAP100, FAAP20, FAH, FAN1, FANCA, FANCB, FANCC, FANCD2, FANCE, FANCF, FANCG, FANCM, FAT1, FBXW7, FGFR1, FGFR2, FGFR3, FGFR4, FKBP9, FLT1, FLT3, FLT4, GALNT12, GATA2, GATA3, GATA6, GBA1, GEN1, GLI1, GLI2, GLI3, GNAS, GPC3, GSTM5, H3-3A, HABP2, HMBS, HNF1A, HOXB13, HRAS, ID3, IDH2, IGF1R, IKZF1, IL7R, INSRR, ITK, JAK1, JAK2, JAK3, JAZF1, KAT6A, KAT6B, KCNQ1, KDM5A, KDM6A, KDM6B, KDR, KIT, KLF2, KLF4, KMT2A, KMT2D, KRAS, LEF1, LIG4, MAP2K1, MAP2K2, MAP3K1, MCL1, MDM4, MECOM, MED12, MET, MGA, MITF, MPL, MSH6, MTA1, MTOR, MUS81, MUTYH, MYB, MYBL1, MYC, MYCN, NBN, NECTIN4, NEIL2, NEIL3, NF1, NF2, NFE2L2, NFKBIA, NFKBIZ, NKX2-1, NOTCH1, NOTCH2, NOTCH3, NRAS, NRG1, NSD1, NSD2, NSD3, OGG1, PALB2, PAX5, PAXIP1, PBRM1, PDGFRA, PDGFRB, PHF6, PIK3C2B, PIK3R1, PMS1, PMS2, POLB, POLD1, POLE, POLH, POLQ, PPARG, PPM1D, PRDM1, PRF1, PRKDC, PRKN, PRPF40B, PTCH1, PTEN, PTK2B, PTPN11, PTPN14, RAD21, RAD50, RAD51, RAD52, RAD54B, RAF1, RARA, RASA1, RB1, RBBP8, RBL2, RECQL4, RET, RHBDF2, RHOT1, RHPN2, RICTOR, RIF1, RINT1, RNF43, ROS1, RPTOR, RUNX1, SDHA, SDHAF2, SDHB, SDHC, SDHD, SETBP1, SETD2, SF3B1, SH2B3, SLC25A13, SLX4, SMAD4, SMARCA4, SMARCB1, SMARCE1, SMC1A, SS18, STAG2, STAT6, SUFU, SUZ12, TAL2, TCF3, TCF7L1, TDG, TET1, TET2, TFE3, TLX3, TMEM127, TMPRSS2, TNFAIP3, TOPBP1, TP53, TRAF3, TRAF7, TRIM37, TSC1, TSC2, TSHR, U2AF1, UIMC1, UROD, USP28, USP8, VEGFA, WRN, WT1, XPC, XPO1, XRCC1, XRCC4, XRCC5, ZNF217, ZNF708, ZNRF3

Column: NIHMS1792675-supplement-Supplementary_Table_1.xlsx-Genes_sequenced_in_each_cohort-Genes_whose_protein-coding_exons_were_sequenced_in_each_targeted_exon_sequencing_cohort
Caption: profiling analysis, were the strongest predictor of resistance to mitochondrial apoptosis identified (Figure 1a, **Supplementary Table 1**)
Genes (274): ABL1, AKT1, AKT2, AKT3, ALK, ALOX12B, APC, AR, ARAF, ARID1A, ARID1B, ARID2, ASXL1, ATM, ATRX, AURKA, AURKB, AXL, B2M, BAP1, BCL2, BCL2L1, BCL2L12, BCL6, BCOR, BCORL1, BLM, BMPR1A, BRAF, BRCA1, BRCA2, BRD4, BRIP1, BUB1B, CARD11, CBL, CBLB, CCND1, CCND2, CCND3, CCNE1, CD274, CD58, CD79B, CDC73, CDH1, CDK1, CDK2, CDK4, CDK5, CDK6, CDK9, CDKN1A, CDKN1B, CDKN1C, CDKN2A, CDKN2B, CDKN2C, CEBPA, CHEK2, CIITA, COP1, CREBBP, CRKL, CRLF2, CRTC1, CRTC2, CTNNB1, CUX1, CYLD, DDB2, DDR2, DICER1, DIS3, DMD, DNMT3A, EGFR, EP300, EPHA3, EPHA5, EPHA7, ERBB2, ERBB3, ERBB4, ERCC2, ERCC3, ERCC4, ERCC5, ESR1, ETV1, ETV4, ETV5, ETV6, EWSR1, EXT1, EXT2, EZH2, FANCA, FANCC, FANCD2, FANCE, FANCF, FANCG, FAS, FBXW7, FGFR1, FGFR2, FGFR3, FGFR4, FH, FKBP9, FLCN, FLT1, FLT3, FLT4, GATA3, GATA4, GATA6, GLI1, GLI2, GLI3, GNA11, GNAQ, GNAS, GPC3, GSTM5, H3-3A, HNF1A, HRAS, ID3, IDH1, IDH2, IGF1R, IKZF1, IKZF3, JAK2, JAK3, KDM6A, KDM6B, KDR, KIT, KMT2A, KRAS, LMO1, LMO2, LMO3, MAP2K1, MAP2K4, MAP3K1, MAPK1, MCL1, MDM2, MDM4, MECOM, MEF2B, MEN1, MET, MITF, MLH1, MPL, MSH2, MSH6, MTOR, MUTYH, MYB, MYBL1, MYC, MYCL, MYCN, MYD88, NBN, NF1, NF2, NFE2L2, NFKBIA, NFKBIZ, NKX2-1, NOTCH1, NOTCH2, NPM1, NRAS, NTRK1, NTRK2, NTRK3, PALB2, PAX5, PDCD1LG2, PDGFRA, PDGFRB, PHF6, PHOX2B, PIK3C2B, PIK3CA, PIK3R1, PIM1, PMS1, PMS2, PNRC1, PRAME, PRDM1, PRF1, PRKAR1A, PRKCI, PRKCZ, PRKDC, PRKN, PRPF40B, PRPF8, PSMD13, PTCH1, PTEN, PTK2, PTPN11, RAD21, RAF1, RARA, RB1, RBL2, REL, RET, RHPN2, ROS1, RPL26, RUNX1, SBDS, SDHAF2, SDHB, SDHC, SDHD, SETBP1, SETD2, SF1, SF3B1, SH2B3, SMAD2, SMAD4, SMARCA4, SMARCB1, SMC1A, SMC3, SMO, SOCS1, SOX2, SOX9, SRC, SRSF2, STAG1, STAG2, STAT3, STAT6, STK11, SUFU, SUZ12, SYK, TCF3, TCF7L1, TCF7L2, TENT5C, TERT, TET2, TNFAIP3, TP53, TSC1, TSC2, U2AF1, VHL, WRN, WT1, XPA, XPC, XPO1, ZNF217, ZNF708, ZRSR2

Column: NIHMS1792675-supplement-Supplementary_Table_1.xlsx-Genes_sequenced_in_each_cohort-Unnamed_1
Caption: profiling analysis, were the strongest predictor of resistance to mitochondrial apoptosis identified (Figure 1a, **Supplementary Table 1**)
Genes (445): ABCB11, ABL1, ABRAXAS1, ACVR1, AKT1, AKT2, AKT3, ALK, APC, AR, ARAF, ARHGAP35, ARHGEF12, ARID1A, ARID1B, ARID2, ASXL1, ATM, ATR, ATRX, AURKA, AURKB, AXIN2, AXL, B2M, BABAM1, BABAM2, BAP1, BARD1, BCL11B, BCL2, BCL2L1, BCL2L12, BCL6, BCOR, BCORL1, BLM, BMPR1A, BRAF, BRCA1, BRCA2, BRCC3, BRD3, BRD4, BRIP1, BUB1B, CALR, CARD11, CASP8, CBFA2T3, CBFB, CBL, CBLB, CCND1, CCND2, CCND3, CCNE1, CD274, CD79B, CDC73, CDH1, CDH4, CDK12, CDK4, CDK6, CDK8, CDKN1A, CDKN1B, CDKN1C, CDKN2A, CDKN2B, CDKN2C, CEBPA, CHEK1, CHEK2, CIC, CIITA, COL7A1, CREBBP, CRKL, CRLF2, CRTC1, CSF3R, CTCF, CTLA4, CTNNA1, CTNNB1, CUX1, CXCR4, CYLD, DAXX, DCLRE1C, DDB1, DDB2, DDR2, DICER1, DIS3, DIS3L2, DKC1, DMC1, DNMT3A, DOCK8, EED, EGFR, EGLN1, ELANE, ELOC, EME1, ENG, EP300, EPCAM, ERBB2, ERBB3, ERBB4, ERCC1, ERCC2, ERCC3, ERCC4, ERCC5, ERCC6, ERG, ESR1, ETV1, ETV4, ETV5, ETV6, EWSR1, EXO1, EXT1, EXT2, EZH2, FAH, FAN1, FANCA, FANCB, FANCC, FANCD2, FANCE, FANCF, FANCG, FANCI, FANCL, FANCM, FAS, FAT1, FBXW7, FGFR1, FGFR2, FGFR3, FGFR4, FH, FLCN, FLT1, FLT3, FLT4, FOXA1, FOXL2, FUS, GALNT12, GATA2, GATA3, GATA4, GATA6, GBA1, GEN1, GLI1, GLI2, GLI3, GNA11, GNAQ, GNAS, GPC3, GREM1, H3-3A, H3-3B, H3C2, H3C3, HABP2, HELQ, HFE, HMBS, HNF1A, HOXB13, HRAS, ID3, ID4, IDH1, IDH2, IGF1R, IGF2, IKZF1, IL7R, ITK, JAK1, JAK2, JAK3, JAZF1, KAT6A, KAT6B, KCNQ1, KDM5A, KDM5C, KDM6A, KDM6B, KDR, KEAP1, KIF1B, KIT, KLF2, KLF4, KLLN, KMT2A, KMT2D, KRAS, LEF1, LIG4, LMO1, LMO2, MAF, MAFB, MAP2K1, MAP2K2, MAP2K4, MAP3K1, MAPK1, MAX, MBD4, MCL1, MCM8, MDM2, MDM4, MECOM, MED12, MEF2B, MEN1, MET, MGA, MITF, MLH1, MLH3, MPL, MRE11, MSH2, MSH6, MTA1, MTAP, MTOR, MUS81, MUTYH, MYB, MYBL1, MYC, MYCL, MYCN, MYD88, NBN, NECTIN4, NEIL1, NEIL2, NEIL3, NF1, NF2, NFE2L2, NFKBIA, NFKBIE, NFKBIZ, NKX2-1, NKX3-1, NOTCH1, NOTCH2, NOTCH3, NPM1, NR0B1, NRAS, NRG1, NSD1, NSD2, NSD3, NT5C2, NTHL1, NTRK1, NTRK2, NTRK3, OGG1, PALB2, PAX5, PAXIP1, PBRM1, PDCD1LG2, PDGFRA, PDGFRB, PHF6, PHOX2B, PIK3C2B, PIK3CA, PIK3R1, PIM1, PML, PMS1, PMS2, PNKP, POLB, POLD1, POLE, POLH, POLQ, POT1, PPARG, PPM1D, PPP2R1A, PRDM1, PRF1, PRKAR1A, PRKCI, PRKDC, PRKN, PRSS1, PTCH1, PTCH2, PTEN, PTK2B, PTPN11, PTPN14, QKI, RAC1, RAD21, RAD50, RAD51, RAD51C, RAD51D, RAD52, RAD54B, RAF1, RARA, RASA1, RB1, RBBP8, RBM10, RECQL4, REL, RELA, RET, RHBDF2, RHEB, RHOA, RHOH, RHOT1, RICTOR, RIF1, RINT1, RIT1, RNF43, RNF8, ROS1, RPA1, RPTOR, RSPO2, RSPO3, RUNX1, RUNX1T1, SBDS, SDHA, SDHAF2, SDHB, SDHC, SDHD, SERPINA1, SETBP1, SETD2, SF3B1, SH2B3, SH2D1A, SLC25A13, SLC34A2, SLX1A, SLX1B, SLX4, SMAD2, SMAD4, SMARCA4, SMARCB1, SMARCE1, SMC3, SMO, SOCS1, SOS1, SOX2, SOX9, SPOP, SRSF2, SRY, SS18, STAG2, STAT3, STAT6, STK11, SUFU, SUZ12, TAL1, TAL2, TCF3, TCF7L2, TDG, TENT5C, TERT, TET1, TET2, TFE3, TLX3, TMEM127, TMPRSS2, TNFAIP3, TOPBP1, TP53, TP53BP1, TRAF3, TRAF7, TRIM37, TSC1, TSC2, TSHR, U2AF1, UBE2T, UIMC1, UROD, USP28, USP8, VEGFA, VHL, WAS, WRN, WT1, XPA, XPC, XPO1, XRCC1, XRCC2, XRCC3, XRCC4, XRCC5, XRCC6, YAP1, ZNF217, ZNRF3, ZRSR2
